Source: Rummagene, which extracts columns of genes from supplementary tables. Genes are given as human symbols even where the study used another organism, and not in the table's order.

Genes (5): BRCA2, BRCA1, CDKN2A, CHEK2, ATM
Column: v1.xml-Table_2-Gene

Paper: PMC4987173
